Paper: PMC12560065
Gene lists read by software from the paper's tables and supplementary files (Rummagene). Names were converted to human gene symbols, whatever the organism studied; row order is not kept.

Column: PPUL-60-0-s001.xlsx-Sheet1-Gene
Genes (141): EPHA6 MED13 TERT FBXW7 TKTL2 PRF1 MTOR POTEG WRN BRCA2 JMJD1C TACSTD2 FGF3 ANKRD12 NUP214 AHNAK2 RB1 NBPF1 CCND1 NBEA AHCTF1 ZNF181 ASXL1 POLE VHL MDN1 HGF ZNF117 KMT2C XRCC1 KRAS GRID2 CAD TRRAP MCL1 JAK2 DAAM1 PTEN FGFR2 PIK3R1 ARID2 ARHGEF33 MLLT11 MECOM MAP2K4 MST1 MAP3K1 AJUBA FMNL3 BAZ2B CREBBP DHX9 NF1 EGFR ALK GABRG1 ACADS BLTP1 KDM3B NRAS UNC13C CDKN2B EPHA2 PRPF8 PPP2R2A SETD2 CDKN2A U2AF1 SYNE1 BRCA1 CTNNB1 ATP2B3 HARS2 CD163 SMO ZFP36L2 MEN1 ERBB2 NAA25 HMCN1 FOXA2 SUZ12 PLEC ZNF451 ZNF292 SOX9 AMPH NEDD4L GNA11 CSMD3 DTX1 SOX17 MAGI2 EXT2 RARA SAP30 KIT NUTM2F ESR1 KMT2A CMAS CHD8 COL5A2 EEF1A1 NEB PNISR TNFAIP3 RBM10 PIK3CA AFF4 ZNF479 AOAH ATM APC DIS3L2 TP53 ERCC4 RGPD3 SMARCA4 BCL9L MTAP BAP1 RNF43 MYC KMT2B PLCL1 ARID1A KMT2D FAT1 NOTCH1 MYO3A CDKN2C EIF1AX NCOR2 ERBB3 AMOT PABPC1 EPHA3 HLF MYF5 BRAF
